Source: Rummagene, which extracts columns of genes from supplementary tables. Genes are given as human symbols even where the study used another organism, and not in the table's order.

Genes (14): DNMT1, EMX1, EPHA3, EPHA8, EPHB3, FANCF, HBB, HEXA, HPRT1, PRNP, RNF2, RUNX1, TYRO3, VEGFA
Column: 41467_2023_37507_MOESM7_ESM.xlsx-Sheet1-Supplementary_Data_5_List_of_primers_used_for_targeted_deep_sequencing
Caption: edits is available at https://github.com/ibs-cge2/prime_editor_analysis. The PCR primer sequences are shown in Supplementary Data **5**  Supplementary Data 5

Genes (8): EMX1, EPHA3, EPHA8, EPHB3, FANCF, RUNX1, TYRO3, VEGFA
Column: 41467_2023_37507_MOESM4_ESM.xlsx-Sheet1-Supplementary_Data_2_Sequences_of_pegRNAs_for_PE2_experiments
Caption: pCMV-PE**2**  Supplementary Data 2

Paper: PMC10063541
